Source: Rummagene, which extracts columns of genes from supplementary tables. Genes are given as human symbols even where the study used another organism, and not in the table's order.

Genes (16): HBB, OPA1, HADH, TSC2, ABCC8, CFTR, BRCA1, COL2A1, ACVRL1, ARCN1, COL11A1, ENG, FBN1, BMPR2, NF1, RB1
Column: 12859_2022_5041_MOESM2_ESM.txt--GENE_SYMBOL
Caption: where each variant has some functional support for its effect on splicing (Additional file **2**)  Additional file 2: Table S4. Manually curated set of pathogenic variants

Paper: PMC9664736
